Gene lists read by software from the paper's tables and supplementary files (Rummagene). Names were converted to human gene symbols, whatever the organism studied; row order is not kept.

Genes (1914): CCT2, ARCN1, NPEPPS, NNMT, IMPDH2, CCT6B, RABL6, CAPZB, NID2, RAB13, VARS1, AIFM1, PREP, MYRIP, AMN, A2M, UCHL1, EMILIN1, CAPG, MME, PELP1, GSS, ME3, CTTN, GCA, GSN, SPTA1, MFGE8, GBE1, DEK, IPO7, HLA-DPB1, SFPQ, FN1, DYNC1H1, LMNB2, CSE1L, CAPZA2, VAT1, PFDN2, FREM2, HSP90AA1, ZNF268, LGMN, MMP9, MGAM, CNDP2, CMPK1, GSTO1, EEA1, NCEH1, RDH13, VPS37B, MCAT, RPL8, MAPK3, PKM, ITGB5, ITGA6, SLC25A3, NNT, ADSS2, TUBA4A, HNRNPA1, IBA57, COX17, IGF2BP3, GALK1, PRKAR1B, DYSF, ANP32B, GNAQ, BBOX1, TPM4, CLPP, PRDX1, TGFBI, RNH1, ACP3, NONO, FGG, SLC4A4, SLC25A1, ACSL1, C1QC, CUBN, NIPSNAP1, MPP1, RPLP1, BPI, ARHGDIA, HRG, RPL19, SELENBP1, GSTM2, PHF12, AHNAK, LAD1, PDLIM4, RAP1B, DNAJB11, LRP2, GNAI2, RO60, PDLIM2, FKBP3, TAPBP, RAP2C, CSTB, RAB1B, C4A, COL4A1, DAP3, PPT1, OLFML3, CTSD, F12, TMEM205, ALDOA, LTC4S, BAG3, NDUFB9, MT-CO1, HNRNPC, EIF4EBP1, SCAMP2, RHOG, RAP1GAP, KARS1, PPFIBP1, SDHB, SDHC, CLYBL, ILF3, HSP90AB1, CCT3, NCBP2AS2, ERGIC1, COPB1, THSD4, ANP32E, AOX1, COX7A1, ACADSB, EBP, DCD, CHMP4B, HSD11B2, PSMD5, ZSCAN32, PDHA1, GFPT1, HNRNPR, SERPINA1, F2, H4C1, NUCKS1, LIMA1, DBI, RAB34, DIABLO, LYPLAL1, PCK1, HLA-B, HLA-DQB1, ALYREF, EPB41, GPD2, MCAM, ADNP, AFG3L2, EPHX2, STT3B, DDX46, CDH6, MLEC, EFHD1, PALM, LTA4H, PRKAR1A, SPP2, LPP, SOD3, ESD, PRRC2C, EIF3K, MRPL37, GAA, CSK, PRR4, HOGA1, BCAP31, ACAD9, PYGL, SIRT3, KCTD12, TMED9, GOLM1, ANK1, CAT, IPO9, BCAM, BSG, VWA1, DDC, CAMK1, ETFA, C1QBP, FECH, MT-ATP8, MAVS, PPIB, FOLR2, TJP2, DDX21, PRTN3, GLTP, NDUFV1, SRP72, RPS20, COPA, SDC4, NDUFA9, PDK3, CTSH, MTHFS, SLC75A1, SNX5, UMOD, LGALS9, PABPN1, TXNRD1, HINT2, HSPA9, TRAPPC11, APOC1, KYNU, FEN1, CPVL, MPST, TMPO, ESYT1, VTA1, LPGAT1, ASCC1, NUDCD3, RPS2, STIP1, FGA, MRPS7, ACSF2, HLA-C, SERPINH1, ADIRF, ILK, CARS1, AUH, CALR, BAG6, LASP1, HACL2, ENDOD1, COPS8, SAA2, MYO1C, SORBS2, PTGIS, COX20, SCARB1, PTMA, DLST, EIF5B, PSMA1, COL4A5, BLOC1S2, CORO1A, EHD1, KPNB1, TAGLN2, GGCT, ACO1, CLTA, EFEMP1, CPT2, NES, H1-1, ARAP1, BPHL, TRAP1, TMEM256, PRPF19, HVCN1, IARS2, PCBD1, FAM151A, ARPC2, IFI16, THRAP3, TXN, PALM3, SDC1, SQSTM1, MYLK, BLVRA, SLC22A2, CCAR2, SUCLG2, SORL1, SCRIB, NAGK, ACAD8, ITGA1, GDI1, TNC, RPS9, SLIRP, GPNMB, SH3BGRL, RPS19, ACSF3, TSTD1, PLA2G4F, HSPG2, ACAA2, SNX2, PTBP1, IQGAP2, LRRC47, CBR1, IMMT, ATP6V1A, SSR4, HNRNPD, MRPL16, KIF21A, TOMM20, OAS3, RAB14, ATP5PO, ARMCX1, UPP1, EMD, ALDH5A1, HTRA1, DPYSL3, HBA1, TIMM13, EHD2, TPD52L2, APCS, UBXN6, L2HGDH, TGM2, ENO1, C1QB, COPZ1, PRDX2, PIGR, SPARC, AKR1B1, PGK1, PFAS, DDOST, MCCC2, SF3A1, LGALS4, CKAP4, ZYX, TINAG, GPD1, EWSR1, RPL18A, HACD3, NAP1L1, SERBP1, TNXB, VDAC2, CNPY2, BSND, MACROH2A2, ANXA6, IFI30, UBE2I, COPS3, STXBP2, CES1, KPNA2, AGRN, LNPEP, PSMB2, PLS3, RAB6A, VWA8, HTATIP2, SLC2A1, TAF15, APEX1, ACY1, GMPR2, PCYT1A, GLB1, TGFB1I1, PPP1R12A, IKBIP, FASN, GOT1, ATP6V0C, C7, ELN, HYOU1, ATG3, CSNK2B, NFKBID, OPA1, NDUFB11, RAB5C, HBG1, BZW2, NUMA1, LAMB1, OCIAD1, ST14, EEF1D, MAOA, ELANE, EFHD2, ISOC2, BCKDHA, MAP1S, ATP5MG, OXA1L, ALDH8A1, ATP6V1F, LRPPRC, AGA, FKBP7, ITIH1, ACSS3, ACP1, LIMCH1, ERAP1, OGN, HEXA, VCAN, MYO5C, PRDX3, S100A9, CSRP2, H1-0, ABHD14B, RBP4, PPP1R7, CYP1A1, CAD, CP, APOOL, DPP3, BDH1, ITFG1, FBN1, RPS21, RNASE3, SF3A3, HNRNPA2B1, SSBP1, AMT, C9, CDC5L, DPEP1, AIMP1, COQ9, DMTN, CDC42, SERPINB1, NDUFAF4, ATP6V1B1, PARK7, HSPA4, ALDH1A1, HCFC1, PLVAP, TMX2, PPP3CA, RTCB, RCN1, APOD, SYPL1, NAA15, ASPH, PDLIM7, ATP6V0D2, PBXIP1, ACAT1, EIF4A2, MPI, FKBP1A, DDX17, DES, ECI1, APOL1, SAE1, CFHR5, MAPRE3, FMNL1, KHDRBS1, HNRNPF, USP5, CASP7, NAPA, SLC23A1, U2AF2, ADAMTSL1, SFXN3, NAP1L4, RPL12, ECH1, PSMB9, YAP1, NT5E, SERPINB6, BLVRB, S100A8, RBM47, RCC2, C2, RPL10A, USO1, FAH, TMED10, PRCP, SEC24C, PLIN2, CCT5, TBC1D2, XRCC5, PPP1R18, TES, POSTN, DPYSL2, ATP6V1C1, TINAGL1, FAU, MRPS2, MAT2A, MICOS10, CD63, PTGES3, C8B, NAT8, NUTF2, RETREG1, CPNE3, ATP6V1D, NDRG2, APRT, HAAO, CLIC1, SRPRB, BCKDK, TARDBP, SNRPA1, PDIA6, EIF2S2, RAB11B, DSTN, MOB1B, UGGT1, FABP4, PDCD4, ACADM, RPL34, PPIL2, RPN1, ALKBH4, PDZK1IP1, PRDX5, TWF1, C4BPA, BHMT, CCT8, H1-3, BCAT1, RSL1D1, ATIC, COL1A1, LMNB1, HCLS1, SYNCRIP, C8A, DERL1, ENO2, CTNNA1, MMUT, ACADS, TNS3, RALY, TALDO1, DNPEP, ARL6IP5, COBLL1, CDH13, RRBP1, FTL, TYMP, SRSF7, PGM5, CTSZ, ACSM2B, MAPK1IP1L, VPS35, ANK2, VIM, SPP1, MYH14, ECM1, AHCY, SAMM50, HSPD1, MACROH2A1, AIP, PICALM, HIC1, SRRM1, RPL6, PSMB4, SNRPD1, CDC37, GOT2, BGN, SPCS2, PSMB1, LAMP2, EIF4A1, PDLIM5, RHOT1, PSMB8, SUMF2, CLTC, CS, ANKRD40, COL2A1, FBLIM1, EHHADH, CORO7, DBT, JMJD7, RPL27, MAN1A1, TBCB, SLC2A4, CAST, SACM1L, EDC4, MRPS28, P4HB, COL6A1, HSPA2, AK3, S100A10, TUBB6, ITGB1, ARMCX3, SFXN1, C8G, IMPA1, NPM1, TFRC, SHMT2, MRPS9, COXFA4, GPRC5C, ATP9A, SARS2, PLAA, PRAF2, ACTN4, SSB, TTC38, SFXN2, QDPR, MAP4, AHCTF1, MDH2, RPL29, G6PD, SLC25A5, LBR, RPS15, ARHGAP1, CYCS, H1-4, ATP6V1G3, CYFIP1, PGRMC1, TF, TBCA, HSDL2, ACLY, ASRGL1, RAC1, HSPE1, PSMC6, SCARB2, LARP1, PCBP1, CRIP2, SNRPF, PLG, FABP1, ABCA8, PDHB, UGP2, TUFM, SLC25A24, SRP14, TRAM1, FDXR, YWHAG, MAGED2, RPL18, STOM, SLC5A12, SLC4A1, CTSS, RPS5, PGM1, RPS7, KGD4, ALDH7A1, LTBP1, PPA1, PRKCD, CAND1, MIF, ERMP1, MST1, ANXA4, ACTR2, CD14, DDX6, FKBP11, RAP1GDS1, YWHAE, SCFD1, SFN, GYS1, MMRN2, AHSA1, ALOX5AP, RPL17, MTCH2, MRPL38, DCPS, SSR3, LANCL1, NRIP2, EML4, ATP5ME, TMEM214, CFH, ANXA7, CPSF6, PRMT5, GNG12, HMGCS2, COX5B, PDIA3, UGT2A3, SAR1A, GLO1, GBP7, H6PD, PUF60, HDGF, SLC25A13, TTC21A, COX5A, THOC2, GPRC5B, SNX1, H2AC21, GSTT1, HINT1, APOO, C5, TSFM, AMPD3, CCT7, PGRMC2, DCXR, ITIH5, ACE2, SAFB, PAICS, SHROOM3, ABHD10, MGP, CST3, PTGDS, F10, ITIH2, MRPS18A, SURF4, SNRPA, COASY, GTF2I, CTSB, PNKD, PCK2, DBN1, ALDOC, PSMC2, RPL15, RENBP, COG3, ARL8A, ACE, RPL3, CTH, SUOX, RBM14, PHB1, RPS28, LBP, ANK3, SRC, FLNC, GNB1, ECI2, LAMTOR1, ACAA1, AEBP1, SF3B3, SF1, ERP44, LRRC10B, SLC5A1, EIF1, FIS1, CD163, ADH5, KIF21B, DNM1, TXNRD2, PALLD, SORBS3, PDLIM3, FKBP2, XRN2, ILKAP, DARS2, LRG1, LMAN1, RPL22, COPG1, DDX1, LAMTOR3, FAHD1, COLGALT1, RPL13, ETFDH, PDCD6, PRPF4, DMGDH, CBR4, ACOT13, VCP, AKR1B10, HSP90B1, IDH3A, ARL8B, PRKAA1, OXCT1, NDUFB8, S100A4, PVALB, WDR1, CDH16, ARMC1, CD44, RTN4, ACADL, HADHB, RPL32, ATP5PF, MVP, ACTL6A, ALAD, RAB5A, SPTBN2, YWHAQ, RSRP1, CNN1, HIBCH, HMGB2, ALDH3A2, AHSG, EXOSC3, BANF1, PACSIN2, COL11A1, ATP6AP1, PEPD, PGP, CA12, GRSF1, HNRNPDL, SOD1, ALDH6A1, RTN4IP1, PSME1, ANGPTL2, TUBB3, ACAD11, YTHDF3, MYH10, RPS15A, CFD, NDUFS7, LONP1, FBLN5, PSMD9, SPTB, NDUFV2, SHMT1, MT-CO2, PPIA, PPA2, ACADVL, SLC37A3, PDAP1, FLOT2, CCDC22, MX1, RPLP2, QPRT, CFB, UBA1, PLIN3, HK1, FGD4, HDLBP, EEF1G, HEXB, EZR, PDLIM1, MRPL12, SPR, SRSF2, RPS27, P4HA1, RP2, RPS25, COL14A1, GPC1, MRPL50, TAP2, COL18A1, ITGAM, ETF1, APMAP, PCCB, GNPDA1, ANXA1, BUD31, APOF, KLK1, PPIF, SNCG, COQ6, CDHR2, ADD1, SKP1, ATP1B1, MRC2, ARHGAP6, EPS8L2, AKAP12, PSMC3, RPA1, NDUFS2, MYG1, YWHAZ, PTPN6, SCIN, C3, VWF, COX6C, TIMM9, STEAP4, HLA-DRA, DDRGK1, EPX, TMSB4X, ACY3, RAP2B, CYBB, MTHFD1, GPI, GCLC, PCBP2, CD177, S100P, PML, MAP2, RAN, PDXP, LGALS3BP, NARS1, RPL4, GUSB, FUBP1, FBLL1, HLA-A, GSTA2, GLRX, SYNM, LETM1, BCL2L13, MMRN1, PLPP3, SORBS1, PABPC4, CYB5R1, AZGP1, CHCHD3, BCL2L1, IGFALS, FSCN1, CPPED1, TSPAN3, COL12A1, CNIH4, PLOD1, RALA, SAA1, SMTN, TFG, CDV3, RPL35A, FARP1, ALDH9A1, PRKAR2A, GMPS, IMPA2, ITGAV, C1S, GC, PAFAH1B3, VDAC1, GGT1, HNRNPM, SLC25A6, CFL2, SCGN, KNG1, RUVBL1, MYEF2, GNS, NDUFA13, RPA3, PLCG2, AUP1, FKBP4, PXDN, STX7, PAPSS2, SUPT16H, SEC31A, GNAS, ABAT, TOMM22, TPI1, SNRNP70, COL6A3, PPP2R1A, LARS1, GCDH, ELAVL1, MTX1, STAC2, GYPA, CERS2, PADI4, LGALS1, ATP2A2, TPM3, ORM1, CFI, GPHN, ADRM1, HSPB8, STAT3, PPP1R14B, GPX3, PAH, LCN2, RPS23, NPM3, RHCG, HTATSF1, RMDN3, EEF2, AKR7A2, ALDH2, AKR7A3, OGDH, MRPL15, ITGA2B, ADGRF5, ITIH4, RAP1A, USP14, ARF4, L3HYPDH, CTSG, HSD17B10, EPB41L1, HIP1R, SF3B2, S100A6, PRDX6, DR1, CBR3, TRIM28, HNRNPL, RPLP0, SOD2, H1-10, C1R, SGSH, GPX8, PMVK, CAVIN3, RPL36, CLCNKB, MOGS, GGACT, NCF4, DDX5, PMPCB, HSPA8, NHERF1, RPL24, PPP1R13L, MCCC1, LAMTOR4, HEBP1, KRT18, PDCD5, CMBL, TIA1, GSR, NQO2, PPP1R9B, CES2, LAP3, GLS, ITGA5, DCTN2, GPT, ERO1A, HBD, MDH1, CA2, DLD, FCGR2A, SUCLA2, SON, EPS8, SPTAN1, EIF4G2, FBP1, PPP1CA, SPARCL1, ICAM1, MRPL49, CPQ, ISG15, EIF4G1, WARS1, C1QA, SCPEP1, RBM39, TTN, PNPT1, AP1G1, MAPRE1, CAPNS1, UQCRQ, SULT1C2, PAFAH1B1, CRYAB, KIF13B, SLC12A1, ADAM33, MAPK1, CLIC4, HMGB3, ISYNA1, MMP14, ARHGAP18, TPR, NDUFS8, RAB10, PCMT1, DNAJA3, CISD2, LMO7, MPC2, ENTPD1, SLC25A11, ATP6V0D1, APOH, CRYZ, SLC3A2, CKMT1A, RXRA, RABAC1, NIT2, TMX1, ADK, HSPA12A, PRKCSH, HSD17B8, ARSA, BASP1, NAGA, OFD1, FYCO1, TMT1B, BLMH, SERPINF1, ANP32A, IGFBP3, AMPH, HLA-G, UQCRC2, STT3A, ACIN1, PMM2, TIMMDC1, NDUFS1, MRPL40, ACTN1, DAB2, ATP6AP2, FABP5, CAP1, ARMCX2, ACP5, HNRNPK, AOC1, ACSM2A, NID1, NAGLU, DECR1, CRP, FKBP9, NPEPL1, LAMP1, DBNL, YBX1, RER1, MANF, RARS1, PYGB, C10orf67, SMIM20, FASTKD4, CTSC, SDHA, HNRNPU, NAXE, PLEKHA7, UGT2B7, IVL, OSBP, COL4A3, GSTZ1, MGST2, HP1BP3, RECQL, MRPS34, CYB5R3, SH3GLB2, AOC3, TRIOBP, TPT1, LMOD1, RSU1, RAB21, CFHR3, CROCC, GRPEL1, SRSF1, APOA1, MMAB, TOMM70, TMT1A, CA9, HGD, IL18, PSMA3, QSOX1, RPS3, CPT1B, FXYD2, LSM3, SPTBN1, ATP5MK, NDUFAF7, CD9, LMNA, ALDH1B1, SEC61G, RPS3A, RPS24, PKLR, DHX9, BPGM, CLTB, POTEE, MARS2, RPL7, CISD1, ADD3, OSTF1, H1-2, CHDH, CNN3, MAP1B, DYNC1I2, PGLYRP2, MRPL11, PECAM1, NSFL1C, GOLT1B, RPL28, CAPN1, GNPNAT1, SDCBP, PCYOX1, ARHGAP24, AKR1D1, SDHAF2, PPM1A, RUVBL2, SNX12, NIT1, ME2, QKI, DUT, AP2M1, DNAJB1, DHRS2, PGM2, HLA-DRB5, G3BP1, CD74, DIAPH1, EPHX1, STMN1, UBE2L3, EPRS1, PBLD, PNPO, MECR, FABP7, STAT1, RPL5, NOTCH3, CAPN2, PSMC1, TPPP3, COL6A2, VKORC1L1, DNM1L, CMA1, PARP1, LRP1, PCCA, PFN1, APOB, NANS, HUWE1, COPS5, RPS6, GBP1, OLA1, ARL6, FERMT3, HDDC2, PLLP, CYBA, ATP6V1E1, IAH1, LUM, LRBA, SEC63, AZU1, MTDH, RPL11, MECP2, EIF3G, ATAD3A, TAGLN, ARHGDIB, TMSB10, MRPL39, FUS, F13A1, ECHDC3, ATP5PD, ACOT11, DHRS7, EIF4H, PDXK, MTPN, POFUT1, ELOB, DNPH1, VAMP8, FKBP5, FTCD, ETHE1, RDX, SEC23A, RPS11, TOR1AIP1, PPP2R2A, PPL, STMN2, CGNL1, CCT6A, RANBP1, ADSS1, C6, CFTR, SLC35F6, NAT10, CPNE1, GSTP1, RAD23B, SUB1, PRDX4, GPX1, PTGR1, OLFM1, F9, LTF, HIGD2A, PNP, NUDT19, DARS1, NUDT21, UTS2, PDCD6IP, COL21A1, RCN3, GMPPB, PSMD6, S100A13, SNRPE, CNOT12, MATR3, EIF2B5, GUK1, NIPSNAP2, COPB2, GOLGA4, PA2G4, HM13, CCT4, CANX, XPNPEP1, SMAD3, TMEM109, PFKFB2, FH, ASPA, RPSA, RPL23A, GDI2, LAMB2, PTPRC, LCP1, CATSPER3, TOM1, ATP5MF, TM9SF2, APOC3, PLEC, TFAM, CKMT2, SYNPO, RALGAPA2, ATP6V1C2, EIF3A, NSF, EIF2S1, ARPC1B, SRSF3, HNRNPUL1, PLBD1, PDHX, HSD17B11, HPX, CRTAP, PRELP, OGDHL, BKGD, PLEKHO2, HNRNPH3, HNRNPAB, YWHAH, MLYCD, STAU1, RNPS1, RPL9, ECHDC2, EPB42, CAVIN1, CTNND1, RBBP9, PROS1, FLNB, ALDH1A3, GRHPR, TNS1, AGT, ALDH4A1, SCAMP3, SERPINA3, CTNNB1, LRRC15, RPS16, KHK, ACO2, CRYL1, RBM25, PTER, AHNAK2, DPP4, SERPING1, TLN1, SNX3, PGAM5, LLGL2, NDUFB10, KBTBD11, TRIM2, DPP7, RPL35, RPL7A, IDH2, TRIM25, ATP6V1G1, SCO1, NEDD4L, MARCKS, HSPB6, HADH, HNRNPH2, NDUFS3, LMAN2, CHP1, AARS1, TIMM44, MTHFD1L, INPP4A, BOLA2, HNRNPUL2, TXNDC17, COX4I1, ABHD11, JUP, DPYS, COL5A2, CORO1B, DELE1, AMBP, INPP5J, ACBD3, TPST2, LYPLA1, API5, TUBB2A, MRPL4, SLC25A4, LTBP4, SCCPDH, ETFB, SMIM24, APOE, KATNAL2, CORO1C, TKT, ATP5PB, HSD17B4, SCRN1, STAB1, CARHSP1, EML2, HSPA5, RBP5, POR, RELA, ORM2, PGLS, ECSIT, H1-5, TOMM40, ARG2, CASP8AP2, ANXA11, PHB2, COX6B1, RPS13, HDHD3, CRYM, EIF4A3, ATP1A1, UFD1, DLAT, COL4A2, EIF3E, NDUFB4, SYNGR2, RPL27A, PEBP1, VDAC3, SLC44A1, RPL23, VPS13A, STX12, PSMA7, TBC1D24, PFN2, AK2, GORASP2, CAPZA1, MNDA, FGB, CMAS, PSMD3, OPLAH, PGAM1, COL15A1, FUCA1, UQCRC1, PLOD3, IFT27, P4HA2, RAB7A, HSPB1, GAPDH, FBL, B2M, ENPEP, PSMD2, GANAB, CA1, ASL, COA3, ANXA5, PURA, FAM162A, SND1, DNAJA2, JCHAIN, ASAH1, APOA4, DDAH1, HSPH1, PFKL, AK1, VTN, NFU1, QTRT1, MUC1, ARPC5, TCP1, RPS18, MPO, VIL1, RPS27L, SRI, ARPC4, PRSS3, MAL2, STXBP5, C8orf82, MSN, BCAT2, MAT2B, HMOX1, SAMHD1, TARS1, CDH1, CAPS, IDH1, SNRNP200, SLC22A6, TUBB, CPOX, HNMT, TOLLIP, PSAP, PHGDH, LRRC59, LDHB, COX7A2L, CBX3, UGT1A6, HNRNPA3, MYL6, SEC22B, RNPEP, PDIA5, TOMM34, FBXO7, RPL31, CFL1, TSPAN7, DRG1, TPP1, APOA2, HLA-DPA1, FKBP10, CSPG4, TSPO, ERP29, EEF1B2, ANXA3, ERH, NAMPT, PRPF8, LGALS3, CMC1, GDA, PUS7, COL5A1, SIGLEC16, GLOD4, SORD, SCAMP1, SLC13A3, HBG2, NDUFAF2, PFKP, ATP6V1B2, LDHA, HLA-DRB1, FHL1, XPO1, MYH9, PGD, PC, COL1A2, PSMA4, FLII, CPT1A, HNRNPH1, YARS2, CYB5A, AMER3, UQCRB, DNAJC10, BDH2, GET4, HIGD1A, MAPT, SAA4, HPS1, CAMP, TARS2, AMACR, AMPD2, ABCE1, IQGAP1, SEC61B, TTR, PCNA, SERPINC1, HBB, KHSRP, GFM1, SF3B1, ALDOB, LAMA4, TST, PALM2AKAP2, LPCAT2, S100A11, YWHAB, DHX15, SERPIND1, NEK9, TAP1, KIF5B, CKB, CAV1, GALM, PON1, SNTB1, PDIA4, SNRPD3, ECHS1, SERPINA4, GPD1L, PRKDC, APOL2, RPS14, ATP1B3, TXNL1, ASPN, CALU, DCN, RPS12, MAOB, VCL, BHMT2, ACAD10, PAFAH1B2, EPDR1, UGDH, SUCLG1, SERPINF2, STOML2, XRCC6, IVD, GP1BB, AGL, USP9X, ASS1, CEACAM6, A1BG, MYL9, FLNA, TMEM63A, SNAP23, WBP11, SUGT1, SYNGR3, HIBADH, SFXN4, ACSS1, LARS2, EHD4, M6PR, GGT5, UAP1L1, RPL21, RAD23A, RPS8, GSTK1, FARSB, EPB41L3, MAN2A1, PFKM, HYI, FABP3, PIP4K2C, ADAR, SH3PXD2B, NAPRT, FAM120A, ALDH1L1, ARPC3, ITGB2, RCC1, DNAJC5, TMEM33, CNOT1, PARP4, STIM1, CLU, CYC1, SRRM2, TXNDC5, LAMA5, FTH1, GHITM, SYNPO2, SIRT5, DNM2, HPRT1, AKR1A1, FOXRED1, MACROD1, TPD52, APEH, FDX1, IDH3B, ATP6V0A4, GATM, COL5A3, VAT1L, IGFBP1, MYH11, PTPMT1, LRCH4, UROD, NUCLEOLIN, MAP1A, ANPEP, TMEM258, ATP6V1H, COX7A2, THY1, COL8A1, ACOT7, PDE12
Column: oncotarget-11-3998-s008.xlsx-Sheet1-LYZ

Genes (27): SERPINA3, FGB, A2M, ITIH2, CP, C4A, ITIH4, APOA1, A1BG, SERPINC1, APOA4, SERPING1, HRG, TGFBI, APOE, PLG, CFB, SERPINA1, HPX, VTN, GC, FGG, TF, CFH, CLU, FGA, FN1
Column: oncotarget-11-3998-s009.xlsx-all_protein_groups-group_1; oncotarget-11-3998-s009.xlsx-Group_1_interaction_network-group_1

Genes (95): UQCRC1, SCIN, ATP6V1B1, CA12, ACO2, LDHB, ACADM, HK1, PRDX3, ATP5F1A, TUFM, NNT, ATP5PD, ATP5F1B, TPP1, CS, HSPA9, CYB5R3, PRDX5, PEPD, ACAT1, ALDH2, HADHA, SLC25A4, SUCLG1, IMMT, SOD2, DLST, ANXA11, PCBD1, GOT2, ACSL1, FLNB, PPA2, MDH1, GAA, COX4I1, HIBCH, VDAC2, SCCPDH, CBR1, ASAH1, VDAC1, GSTK1, ACADVL, APEH, FABP3, CYB5R1, HSD17B10, ATP5PO, HSPD1, CRYZ, AIFM1, HSPE1, DECR1, CAPN2, CAT, UQCRC2, PHB2, SRI, ECHS1, SLC25A3, HADH, IDH3A, ETFA, FH, HADHB, SDHA, GOT1, PDCD6IP, ANXA7, CTSD, ATP6V1E1, ATP5MF, RPS27L, PLS3, ETFB, ACAA2, MDH2, IDH2, AK2, SPTBN1, HIBADH, ATP6V1A, OGDH, KRT18, KCTD12, DLD, LIMA1, SPTAN1, PHB1, GPX1, LGALS3, ATP1A1, GLTP
Column: oncotarget-11-3998-s009.xlsx-all_protein_groups-group_2; oncotarget-11-3998-s009.xlsx-Group_2_Interaction_network-group_2

Genes (119): UBA1, CCT3, HNRNPUL2, PRKCSH, WARS1, RPSA, DBI, RPL18, STIP1, HNRNPK, TXNL1, PRKDC, CAPG, HSP90AA1, PARK7, RPS11, TPI1, CAPN1, MYH9, VCP, PSMA1, PPP2R1A, GSN, CTNND1, RPN1, EEF2, PPIA, S100A6, PYGB, NONO, SRSF3, MATR3, CAPZB, HSPA5, PGRMC1, VAT1, RPL3, RAN, DDX17, RPS23, HNRNPA2B1, HNRNPL, RPS20, RAB5C, HP1BP3, RPLP2, PRDX6, RPL13, TKT, HSP90B1, HNRNPC, HSPA8, CLTC, LMNB2, ARHGDIA, SUB1, PSME1, EEF1D, UBE2I, ANP32A, ELAVL1, ADH5, TPM3, DYNC1H1, MACROH2A1, CAND1, EEF1G, CA2, RPL7A, PA2G4, RAB11B, RAB7A, SELENBP1, RPS3, PDIA3, YWHAZ, AHCY, RPL6, RPL7, AKR7A2, RPL15, ARL6IP5, ANXA5, PRDX1, RPS3A, CTTN, PGLS, GDI2, RPL5, PPIB, RPS16, RPS9, ALDH9A1, HNRNPM, RNH1, HSP90AB1, APRT, LAP3, HNRNPR, PDLIM5, HSPB1, TMSB4X, PGRMC2, IQGAP1, H1-2, ACO1, GDI1, RTCB, ALDOA, RPS2, RPL10A, CALR, WDR1, GNB1, RPL4, NPM1, SFPQ, MAP4, CANX
Column: oncotarget-11-3998-s009.xlsx-all_protein_groups-group_3; oncotarget-11-3998-s009.xlsx-Group_3_interaction_network-group_3

Genes (75): CNDP2, COL6A2, AGRN, NID1, MAPK1, TAGLN, SERPINB1, EIF4A1, LDHA, TAGLN2, COL6A1, CALD1, POSTN, ITGB1, PFKL, CRYAB, RRBP1, CNN3, COL1A1, GSTP1, P4HB, PGK1, PFKP, FLNA, PDIA6, H1-5, VIM, HSPG2, PLEC, ACTN1, NDRG1, PFN1, TLN1, ANXA1, COL12A1, COL18A1, PDIA4, TINAGL1, EHD4, ALDH1A1, AKR1A1, LUM, ACLY, GSTO1, ENO1, VCL, PGAM1, BGN, MYH11, LASP1, CAP1, CLIC1, ACTR2, MYL6, EHD2, LAMA5, ANXA4, PKM, NID2, CFL1, FBN1, LAMC1, LAMB2, ARPC4, MVP, ANXA6, LGALS1, TNS1, COL4A2, MSN, GAPDH, TXNDC5, ESD, COL1A2, TNC
Column: oncotarget-11-3998-s009.xlsx-all_protein_groups-group_4

Genes (76): FLNA, CAP1, ANXA1, GAPDH, EHD2, CRYAB, TINAGL1, EHD4, COL12A1, TLN1, BGN, MYL6, NID2, PGAM1, MSN, NCBP2AS2, PDIA6, MYH11, COL6A2, VCL, TNS1, RRBP1, COL1A1, LAMA5, CNN3, SERPINB1, ACTR2, LAMB2, LDHA, MAPK1, TAGLN2, PFKP, CNDP2, ARPC4, PFN1, ITGB1, CALD1, COL4A2, ACLY, NDRG1, ACTN1, AKR1A1, POSTN, CLIC1, TXNDC5, ALDH1A1, COL18A1, HSPG2, ANXA6, GSTO1, PKM, PGK1, COL1A2, LAMC1, VIM, ESD, COL6A1, H1-5, CFL1, FBN1, LUM, LGALS1, AGRN, EIF4A1, PFKL, TAGLN, PDIA4, PLEC, GSTP1, NID1, ENO1, LASP1, TNC, ANXA4, P4HB, MVP
Column: oncotarget-11-3998-s009.xlsx-Group_4_interaction_network-group_4

Genes (29): SERPING1, VTN, ITIH4, C4A, FN1, TGFBI, PLG, CP, IGLL5, HPX, SERPINA1, CLU, CFB, FGB, TF, A2M, APOA1, APOE, FGA, FGG, IGL, CFH, ITIH2, HRG, SERPINA3, HP, SERPINC1, APOA4, GC
Column: oncotarget-11-3998-s004.xlsx-submitted_genes_group_1-A1BG

Genes (76): ALDH1A1, ANXA2, MYL6, COL12A1, BGN, CNN3, PFKP, LDHA, GAPDH, CRYAB, PFN1, PDIA6, ITGB1, FLNA, PDIA4, EIF4A1, COL1A2, PFKL, COL18A1, SERPINB1, VIM, GSTO1, TINAGL1, ANXA6, COL1A1, TAGLN2, GSTP1, CALD1, NID2, CFL1, ENO1, PKM, MSN, ANXA1, RRBP1, MAPK1, CLIC1, ANXA4, COL4A2, LGALS1, HSPG2, PLEC, FBN1, CNDP2, EHD4, TLN1, ACTC1, TNC, LAMB2, PGAM1, ACTN1, TXNDC5, PGK1, ARPC4, NID1, EHD2, TNS1, AGRN, LASP1, P4HB, ACLY, ACTR3, AKR1A1, COL6A1, NDRG1, COL6A2, H1-5, CAP1, LUM, MYH11, VCL, ACTR2, ESD, POSTN, LAMA5, TAGLN
Column: oncotarget-11-3998-s006.xlsx-submitted_genes_group4-MVP

Genes (80): ECI1, CS, ATP5PD, TUFM, VDAC2, AK3, TXNDC5, CALD1, OXCT1, HADHB, TGFBI, ATP5F1A, COA3, ATP6V1B1, FH, PRDX5, FLNA, PRDX3, UQCRB, VDAC1, KRT18, CAPN2, TAGLN, HSPA9, IDH3A, ATP6V1A, PCK2, MCCC2, DECR1, SCIN, ECHDC3, DLST, ATP5PO, IDH2, H1-0, CKB, TLN1, ANXA2, SRSF3, SLC25A4, DLAT, GLTP, UQCRQ, COL4A2, OGDHL, SLC25A3, NHERF1, FBN1, SDHA, GOT2, PDHB, LGALS3, MACROH2A1, OGDH, CTSD, UQCRC1, CA12, NNT, UQCRC2, SUCLG1, ALDH4A1, GSTP1, CYB5R1, ACADS, NDUFV1, IVD, TINAGL1, SRI, LONP1, CNDP2, RPL18, AHCY, ACSL1, ACO1, HP1BP3, ACO2, SUCLG2, IMMT, PLEC, CYC1
Column: oncotarget-11-3998-s011.xlsx-sig_different_proteins-Differentially_abundant_proteins

Genes (304): CLTC, TNC, LGALS3, FGB, LUM, PRDX6, ACADS, CAPN2, ATP5F1A, MSN, TMPO, ACO1, CTTN, PGK1, COL12A1, IQGAP1, PDIA3, WDR1, CAPZB, AHNAK, GSN, HSPA5, ECI1, XRCC6, ENO1, MAOB, FH, COL6A3, IVD, PCK1, PRDX2, CA2, NPM1, PGAM1, SFPQ, IDH2, HBA1, HIBADH, PDLIM5, LAMA5, H1-2, TXNDC5, NID1, ALDH9A1, CFH, VCP, NDUFV1, DCXR, LONP1, AK2, COL6A1, UQCRC1, CA12, KRT18, H4C1, GOT2, EZR, GOT1, ILF3, TGFBI, UBA1, TST, COL1A1, P4HB, RPL7A, ETFDH, ORM1, MYL6, CBR1, HSPG2, COA3, SLC25A3, SERPINA1, RPL3, SRI, APOA1, RNH1, ALDH6A1, MYH9, YWHAE, COL6A2, SCIN, DLST, ECI2, NIPSNAP1, HP1BP3, COX4I1, PPIB, TPI1, HPX, MATR3, RPS9, RPL6, FLNA, CALR, SLC25A5, PARK7, HNRNPK, FABP3, CRYZ, ANXA5, EEF2, ACADSB, CTSD, ALDH2, FGA, DECR1, LMNB2, CS, ITGB1, CAPN1, IDH3A, ATP6V1B1, ANXA6, HBB, HNRNPU, HNRNPM, PRKCSH, RPL15, FGG, ATP1A1, ANXA4, HADH, BGN, RPS23, HSPE1, PCCA, RPL8, OGN, C3, ACSL1, ARHGDIA, APOA4, HNRNPA2B1, TALDO1, PRDX3, TRAP1, COL18A1, PYGB, CLIC1, PEBP1, SDHB, SPTAN1, AHCY, SLC25A4, CNN3, ATP6V1E1, OGDHL, GDI2, PRDX1, TAGLN2, ECHS1, VCL, VAT1, RPL18, TPM3, ATP5PD, PCK2, CAT, ATP5PO, RTN4, FLNB, MCCC2, HNRNPL, CNDP2, HNRNPUL2, PLS3, DLD, GANAB, VDAC2, SLC4A1, GPI, DHX9, PTBP1, SPTBN1, HSPA9, SUCLG2, TINAGL1, HSP90AA1, HSPD1, CYB5R1, ALDH1L1, NNT, TNS1, HNRNPC, PRDX5, PCCB, ALDH4A1, APOE, NID2, ACAT1, LDHB, ATP5PF, SOD2, PDIA6, LMNA, ETFA, LAP3, ETFB, DDX17, ACADM, NHERF1, HADHA, UQCRB, ECHDC3, PKM, CALD1, CAPG, EEF1D, UQCRQ, LASP1, PPIA, GAPDH, HIBCH, CKB, H1-0, HSPA8, COL1A2, TUBB, SDHA, MPC2, NCBP2AS2, ACTN4, HNRNPR, PLEC, RPL7, HK1, GSTK1, EIF4A1, GLTP, RPS3, SRSF3, HSPB1, TKT, HSP90B1, LRPPRC, FTH1, S100A6, HADHB, PDCD6IP, UBE2I, ATP5F1B, FTL, MDH2, CLU, RAN, LDHA, TF, FN1, RPL13, ASAH1, IMMT, PGRMC2, NUCLEOLIN, HNRNPA1, CYB5R3, ACADVL, MACROH2A1, TLN1, OXCT1, ACAA2, MDH1, PSME1, RPL4, HDGF, MAPK1, ACO2, MTHFD1, KCTD12, GSTP1, SOD1, VDAC1, PDHB, VTN, GDI1, HSP90AB1, CYC1, SUCLG1, ATP6V1A, DLAT, OGDH, GAA, NONO, EEF1G, FBN1, ALDOA, COL4A2, GNB1, TUFM, XRCC5, AK3, AIFM1, UQCRC2, PGM1, CANX, TAGLN, RPL5, PHB1, VIM, RPS11, ALDH1A1, HYOU1, LAMC1, MAP4
Column: oncotarget-11-3998-s011.xlsx-all_proteins_valid_values-T_Gene_names

Genes (95): ATP6V1B1, PPA2, AIFM1, SOD2, ASAH1, APEH, HIBADH, CAT, CTSD, HSPA9, ACO2, SLC25A4, SCCPDH, KCTD12, SPTBN1, ETFB, PHB2, DLST, LDHB, OGDH, DECR1, HADHB, GPX1, MDH1, SPTAN1, HSPD1, ATP5PD, MDH2, COX4I1, ATP6V1E1, ACAT1, CAPN2, ATP5PO, SDHA, PRDX5, PCBD1, RPS27L, IDH2, LGALS3, FH, ANXA11, ACSL1, VDAC1, HIBCH, GAA, FABP3, ACADM, ATP5MF, ATP5F1A, PLS3, CYB5R1, DLD, SUCLG1, FLNB, PDCD6IP, ST13, ECHS1, HSPE1, AK2, KRT18, SRI, PRDX3, HK1, CRYZ, GOT1, ALDH2, GLTP, HADH, PEPD, GOT2, ANXA7, IDH3A, ETFA, IMMT, TPP1, VDAC2, SCIN, CBR1, CA12, ATP6V1A, ACAA2, HSD17B10, LIMA1, GLUD1, SLC25A3, NNT, ATP5F1B, ACADVL, UQCRC2, CS, CYB5R3, UQCRC1, TUFM, PHB1, GSTK1
Column: oncotarget-11-3998-s005.xlsx-submitted_genes_group2-CAT

Genes (30): OGDH, ATP5PO, ETFB, UQCRC1, CS, IDH2, DLST, ACADS, DECR1, ACSL1, FH, UQCRC2, ECI1, ATP6V1E1, ATP6V1B1, IMMT, IVD, HADH, GOT2, IDH3A, ASAH1, SLC25A4, COX4I1, SDHA, ATP6V1A, SCIN, SUCLG1, VDAC2, NNT, ATP5PD
Column: oncotarget-11-3998-s010.xlsx-top_30_ranked_proteins-T_Gene_names

Genes (317): PHB2, PDIA4, COL12A1, GAA, CYB5R1, PLS3, HSPE1, TUBB, TNS1, PGAM1, PCBP1, SERPINA1, MAP4, HNRNPM, SPTAN1, CRYAB, CANX, DLD, DYNC1H1, ANXA5, RAB7A, HADHA, PLG, APOE, CTTN, RPS27L, NDRG1, GNB1, GPX1, HLA-A, MYH9, FGG, SELENBP1, CS, AKR7A2, CCT3, ANP32A, CLIC1, C3, PGRMC1, TXNL1, MT-CO2, UBE2I, CAPN2, TNC, GSTK1, TINAGL1, HNRNPA2B1, NID1, HSPG2, XRCC5, ANXA1, AK2, SFPQ, BGN, PKM, AGRN, CALD1, ALDH6A1, EHD4, GDI1, PGLS, LGALS1, ACAA2, TALDO1, IDH3A, WDR1, ACO1, P4HB, PDCD6IP, RPSA, NNT, GSTP1, SCIN, HADH, PRKDC, DDAH1, COL1A2, ITGB1, TLN1, CP, ACADS, GLTP, TPP1, PFKL, C4A, ATP5PO, IQGAP1, PPP2R1A, MYH11, XRCC6, H1-5, PPA2, HSPA8, NUCLEOLIN, CLTC, LAMB2, AKR1A1, ASAH1, ETFA, SUCLG1, RPL7, PLEC, COX4I1, CYB5R3, LAMA5, SLC25A4, ANXA6, PDLIM5, ATP5PD, TGFBI, HSPA9, ATP6V1A, PRDX3, ACO2, TKT, YWHAZ, FDXR, HNRNPU, COL6A1, A1BG, WARS1, HSPD1, CBR1, SERPINB1, KRT18, UQCRC1, SLC25A3, GDI2, GSTO1, HP1BP3, ETFB, ALDOA, HSP90B1, HIBCH, TMSB4X, EEF2, MVP, SUB1, SRI, ACTN1, RPS23, CA2, ATP1A1, IDH2, EEF1D, TPI1, MSN, MACROH2A1, PDIA3, MYL6, EEF1G, RPS2, HNRNPA3, CNDP2, LIMA1, ACTN4, FGB, GPI, RPL21, FN1, PEBP1, CRYZ, CTNND1, ADH5, MDH1, FABP3, ACTR2, RAN, PRDX1, VDAC2, ARHGDIA, ANXA11, CAPZB, SERPING1, TPM3, PEPD, VAT1, VTN, LMNB2, ATP5F1A, S100A6, VIM, A2M, HPX, HIBADH, KCTD12, CA12, GOT1, PARK7, HYOU1, PHB1, PSMA1, CNN3, PYGB, DLST, LONP1, RPS20, SCCPDH, APRT, CFH, ELAVL1, PGK1, ALDH1A1, CAPN1, LUM, TUFM, GC, GOT2, PPIA, VCL, ACLY, ECHS1, APEH, COL18A1, LAP3, AHCY, FH, MDH2, ATP5F1B, RTCB, LDHB, MATR3, APOA1, APOA4, SERPINA3, UQCRC2, ALDH2, PFN1, COL4A2, ECI1, COL6A2, HSD17B10, PFKP, ACADVL, ATP6V1B1, NID2, ATP5MF, RRBP1, VCP, ITIH2, SPTBN1, PRDX2, ESD, AIFM1, RAB5C, PRDX5, CTSD, PDIA6, HK1, CFL1, STIP1, ARL6IP5, PSME1, RPS16, ACADM, CLU, RTN4, LAMC1, NONO, IVD, ANXA4, ARPC4, TAGLN2, RAB11B, SNX2, PCBD1, RPS9, HNRNPC, ABHD14B, MAPK1, EIF4A1, SRSF3, RPL13, DECR1, UBA1, SERPINC1, PGM1, SDHA, ATP6V1E1, CAT, TAGLN, ACAT1, COL6A3, HSPB1, FLNA, LGALS3, GAPDH, H4C1, CFB, FGA, HADHB, ENO1, GSN, HNRNPK, HSP90AA1, LASP1, OGDH, CAND1, TF, CAP1, COL1A1, HRG, RPS3A, NCBP2AS2, ACSL1, ITIH4, FLNB, RNH1, LDHA, TXNDC5, VDAC1, CAPG, PRDX6, PGRMC2, IMMT, H1-2
Column: oncotarget-11-3998-s010.xlsx-all_ranked_proteins-T_Gene_names

Genes (320): C3, ANXA6, IDH2, RPS27L, HSD17B10, PARK7, DYNC1H1, GLTP, SERPINA3, YWHAZ, HIBADH, SNX2, MYH9, HSPA5, ITGB1, LIMA1, VAT1, CRYZ, PDIA6, ANXA11, ECHS1, KRT18, EEF1D, MATR3, CA12, APRT, PKM, C4A, H1-2, MYL6, FABP3, EHD4, ASAH1, MSN, EEF2, AKR1A1, ATP6V1E1, CAND1, RPL10A, SOD2, PLEC, MAP4, LGALS1, RPS23, RAB7A, HNRNPUL2, P4HB, HSPA9, GPX1, COL18A1, RPL7, PCBD1, COL1A1, PRKCSH, LASP1, RPLP2, TPP1, MACROH2A1, ESD, APOA4, HSP90AB1, IDH3A, MVP, ARL6IP5, AIFM1, UBE2I, PFN1, ACADM, FBN1, ITIH4, UBA1, GC, ACO2, HRG, ENO1, SERPINC1, CALR, CAT, PLG, EHD2, GAPDH, PRKDC, LAMC1, UQCRC1, GSTP1, SCCPDH, RAB5C, WDR1, WARS1, ACO1, H1-5, RPS11, RPL13, HNRNPM, TLN1, RPL6, TGFBI, SLC25A3, EIF4A1, RAB11B, HSP90AA1, SPTAN1, MAPK1, RPL5, CFL1, LAMB2, LAMA5, COL4A2, PSMA1, TAGLN2, FN1, A2M, A1BG, CA2, NDRG1, PHB1, GDI1, PGRMC2, PHB2, RPL18, HADHB, FGB, STIP1, CAPN1, CAPG, RPL4, CLIC1, FGA, NID1, SERPING1, NID2, TXNL1, RPSA, POSTN, GSN, CAP1, ATP5F1B, ACADVL, PPA2, PYGB, ANXA4, HPX, TAGLN, CBR1, ELAVL1, RRBP1, LAP3, PRDX6, UQCRC2, PLS3, PDLIM5, SELENBP1, APOE, PDCD6IP, PDIA4, ARHGDIA, NONO, NNT, VDAC2, AHCY, SRSF3, RPS16, HNRNPR, S100A6, TMSB4X, HADHA, AK2, CALD1, CTSD, HNRNPC, SUCLG1, RTCB, ALDH9A1, PRDX5, HADH, NPM1, PPIA, TINAGL1, AGRN, GOT1, RPS20, GOT2, ATP6V1B1, CNN3, HNRNPL, COL1A2, VCP, FLNB, RNH1, RPS2, CP, AKR7A2, PA2G4, ITIH2, SRI, APOA1, ACLY, PRDX3, PGK1, LDHA, SUB1, PFKP, CTTN, VDAC1, SERPINB1, DLD, TF, HP1BP3, PPP2R1A, HSPG2, DECR1, ETFB, FLNA, CLU, PPIB, SCIN, LUM, ATP1A1, RPN1, GNB1, VIM, OGDH, CYB5R1, TKT, ALDOA, DLST, FGG, RPL3, HSPD1, ATP6V1A, PEPD, BGN, LDHB, TPI1, MDH2, ANXA5, HIBCH, CCT3, ATP5PD, FH, CANX, CRYAB, TUFM, HSP90B1, TXNDC5, EEF1G, HSPA8, MT-CO2, CFH, DBI, COL12A1, ARPC4, ACSL1, IMMT, PRDX1, VTN, SLC25A4, HSPE1, ACTN1, ALDH2, GSTO1, GAA, ANXA1, COL6A1, SPTBN1, ACTR2, ADH5, CNDP2, ETFA, IQGAP1, CAPZB, LGALS3, ATP5MF, VCL, CAPN2, MYH11, GSTK1, HK1, RAN, CTNND1, PGRMC1, DDX17, HNRNPK, SDHA, RPL7A, ATP5F1A, ANP32A, HLA-A, SFPQ, KCTD12, PGLS, RPS9, RPS3A, LMNB2, RPS3, MDH1, HSPB1, TPM3, HNRNPA2B1, COL6A2, CS, TNC, PSME1, ACAA2, CFB, PDIA3, TNS1, SERPINA1, ATP5PO, PFKL, CYB5R3, PGAM1, CLTC, APEH, ACAT1, NCBP2AS2, COX4I1, GDI2, ALDH1A1, RPL15
Column: oncotarget-11-3998-s003.xlsx-sig_70_indiv-Unnamed_146; oncotarget-11-3998-s003.xlsx-Z-scored_values_for_heatmap-Unnamed_146

Paper: PMC7646834 (part 1 of 2)
